Gene lists read by software from the paper's tables and supplementary files (Rummagene). Names were converted to human gene symbols, whatever the organism studied; row order is not kept.

Genes (8): CXCL1 CCL3 CXCL8 CCL5 CCL2 IL17A IL6 CXCL10
Column: v1.xml-Table_2-Chemokine

Genes (7): CCL3 CCL2 CXCL1 CXCL10 CCL5 IL6 CXCL8
Column: v1.xml-Table_4-Variable; v1.xml-Table_5-Variable

Paper: PMC5716834
